Source: Rummagene, which extracts columns of genes from supplementary tables. Genes are given as human symbols even where the study used another organism, and not in the table's order.

Genes (8): ATN1 COL4A1 ABCD1 CSF1R HTRA1 NOTCH3 APP GFAP
Column: ACN3-10-1119-s003.docx-0-Gene_
Caption: and PDGFB, causing primary familial brain calcification (PFBC, 2/129, 1.6%), 26 , 27 while AAR**S2**  Table S2 Variants of uncertain significance identified in our cohort  Click here for additional data file

Genes (11): POLR3B CSF1R COL4A1 PDGFB CYP27A1 AARS2 GFAP DPYD NOTCH3 JAM2 HTRA1
Column: ACN3-10-1119.pdf-1-Gene

Genes (10): GALC CBS NOTCH3 PAH COL4A1 NOTCH2NLC CYP27A1 DPYD HTRA1 ABCD1
Column: ACN3-10-1119.pdf-2-Unnamed_1

Genes (5): ATP7B GFAP CSF1R DARS2 AARS2
Column: ACN3-10-1119.pdf-3-Unnamed_1

Genes (15): PAH COL4A1 POLR3A CYP27A1 AARS2 NOTCH3 GFAP HTRA1 GALC CSF1R DARS2 ATP7B DPYD CBS ABCD1
Column: ACN3-10-1119-s004.docx-0-Gene_
Caption: likely pathogenic variants including 22 novel variants (Table 1) and 35 known variants (Table **S1**)  Table S1 Known pathogenic/likely pathogenic variants identified in our cohort  Click here for additional data file

Genes (19): GALC GFAP PAH DARS2 POLR3A COL4A1 PDGFB ABCD1 DPYD ATP7B CYP27A1 NOTCH2NLC NOTCH3 CBS POLR3B HTRA1 AARS2 CSF1R JAM2
Column: ACN3-10-1119-s001.docx-0-Gene
Caption: family history. Detailed clinical features and imaging findings were shown in Table 2; Tables **S3**  Table S3 Clinical features of patients identified with genetic leukoencephalopathies  Click here for additional data file

Genes (10): DARS2 PAH NOTCH2NLC CSF1R ABCD1 AARS2 NOTCH3 HTRA1 COL4A1 CYP27A1
Column: ACN3-10-1119-s001.docx-0-Diagnosis

Paper: PMC10351660
